Paper: PMC6365836
Gene lists read by software from the paper's tables and supplementary files (Rummagene). Names were converted to human gene symbols, whatever the organism studied; row order is not kept.

Column: Table_6.xlsx-All_DEPs-node1; Table_6.xlsx-All_DEPs-node2
Caption: TF-TFRC (0.999), CCK-GAST (0.993), NRG2-ERBB3 (0.991), GCG-GAST (0.99), and CTNNB1-CDH5 (0.988) (Figure 2 and **Supplementary Data Sheet S6**)  The interactions in tabular form  Click here for additional data file
Genes (86): VIPR2, LIF, IGF2, GAL, IL17F, CSK, CCR7, HTRA2, OLR1, NF1, CTNNB1, DLL1, PGF, ITLN1, NPY, GCG, SPARC, MPL, CHGA, NTF4, GDF2, PAPPA, SMAD5, KLK14, SAA1, IL24, KITLG, APLN, DCN, NTF3, TFRC, CDH13, CCL7, HPX, CCR1, VWF, SCG3, ITGA2B, FGF18, CTSB, IFNB1, CCL15, ADAM17, FST, LCN2, EPO, LGMN, IL26, FGF8, IL17D, SPINT2, ERBB3, CNTF, FASLG, CRP, ICAM2, SMAD4, IL17B, MFNG, SIGLEC9, NGF, RARRES2, CCK, HGF, FGF16, RTTN, TF, ERBB4, SCARB2, FUT4, CDH5, HCRT, FSTL1, IL17C, CER1, MMP9, CCR2, APOE, GAST, CCL1, NRTN, TIMP2, DLK1, NRG2, MMP20, TFPI

Column: Table_6.xlsx-All_DEPs-Unnamed_10
Genes (33): ITGA2B, IGF2, KITLG, SPARC, MMP9, CCR1, GAST, VWF, GAL, TF, CCK, SCARB2, NGF, CDH5, SMAD4, SAA1, CNTF, APLN, MPL, EPO, IFNB1, TIMP2, HGF, GCG, TFRC, CRP, CTNNB1, CCR2, APOE, ERBB3, LIF, CCR7, NPY

Column: Table_6.xlsx-downregulated_DEPs-node1; Table_6.xlsx-downregulated_DEPs-node2
Genes (44): GDF2, TFPI, CHGA, FSTL1, FASLG, ERBB4, IL17F, IFNB1, HPX, CSK, IL26, CDH5, MPL, MMP20, VWF, HGF, CTNNB1, PGF, IL17B, CER1, TIMP2, NTF3, ICAM2, CCL15, IL24, IL17D, TF, CCL7, NRTN, FGF8, CCR2, NRG2, NGF, CCR1, CCK, APLN, LIF, NPY, DCN, SPARC, ERBB3, SPINT2, HTRA2, IL17C

Column: Table_6.xlsx-downregulated_DEPs-Unnamed_8
Genes (6): CTNNB1, NPY, NGF, ICAM2, VWF, HGF

Column: Table_6.xlsx-upregulated_DEPs-node1; Table_6.xlsx-upregulated_DEPs-node2
Genes (38): MMP9, FGF16, OLR1, RARRES2, FUT4, ADAM17, MFNG, VIPR2, SAA1, KITLG, KLK14, IGF2, LCN2, FST, CRP, DLL1, HCRT, CNTF, NF1, CTSB, FGF18, NTF4, TFRC, GAST, GAL, ITGA2B, EPO, SCARB2, LGMN, SIGLEC9, GCG, PAPPA, SMAD4, SCG3, SMAD5, CCR7, CCL1, APOE

Column: fnins-12-01049.nxml--Proteins
Caption: the concentration of the eight proteins in the serum of both groups were shown **Table 5**  The mean ± SEM and 95% confidence interval (CI) of the concentration of NGF, NT-3, IGF-2, HGF, CRP, ICAM-2, MMP-9, and NPY in the serumNGFNT-3IGF2HGFCRPICAM2MMP9NPY
Genes (8): NTF3, CRP, ICAM2, NGF, HGF, IGF2, NPY, MMP9
